Paper: PMC9281170 (part 6 of 10)
Gene lists read by software from the paper's tables and supplementary files (Rummagene). Names were converted to human gene symbols, whatever the organism studied; row order is not kept.

Column: 12859_2022_4817_MOESM4_ESM.xlsx-Wilcox_mono-Unnamed_0; 12859_2022_4817_MOESM4_ESM.xlsx-Ttest_mono-Unnamed_0; 12859_2022_4817_MOESM4_ESM.xlsx-MAST_mono-Unnamed_0; 12859_2022_4817_MOESM4_ESM.xlsx-LR_mono-Unnamed_0; 12859_2022_4817_MOESM4_ESM.xlsx-ROC_mono-Unnamed_0
Caption: each cell type and data set are provided in Additional files 1, 2, 3, **4**  Additional file 4: Results of markers detection for HCA-BM dataset with sc2marker and other competing methods
Genes (1853): SYNGR2 SULT1A1 PIK3IP1 TMEM127 RPL37 RPL27A UQCRC1 CST7 COX6B1 SLC25A45 UQCRFS1 ITPRIPL2 NOP53 GZMK RP2 APOBEC3G CX3CR1 TNFRSF1B GIMAP7 TXK ALOX5AP RPL10A LEPROT MT-ATP6 TUBA1A GCC2 SLC2A6 GLIPR2 IRF2BP2 DDIT4 LTB4R SPTSSA SERPINB1 NAGK TOMM7 NFKBIA PLEK CENPK LYST ST8SIA4 PSMB4 EMC10 CD1D PTP4A1 CTBP2 AZI2 CFP VAMP8 OPN3 DAPK1 LGALS9 RAP1A TECR IDH3G TSEN34 MAP2K3 PLEKHA1 NSMCE3 SGK1 NRG1 TRAF3IP3 IFT38 IL6R RPLP0 ARPC4 GTF2I TNRC18 IER3 LAMTOR5 SEC61B IMPDH2 KCTD12 CD151 TMEM219 RPS3A FAM91A1 PLPPR2 WDFY3 RGL4 PIK3R1 ARF5 IFI6 NAP1L4 SPIDR MRPL1 LILRA2 SLC38A1 CELF1 CANX CTSS FBP1 SSR1 RPL41 B2M SDCBP RAB11FIP1 TOM1 TPM4 WSB1 SNX10 SIRPA ZNF75A AOAH SAT1 MATK FCGRT LITAF KIDINS220 NDUFV3 SHKBP1 CD52 IK COPS9 STAT4 EIF1 GYPC DBNL CCL4 RESF1 MARCKS RIN3 PARVG RIC3 DNAJC4 IDS PGAM1 MEF2A CD3D IRF5 RPA3 AP3S1 ZDHHC20 KLF2 CREG1 TACC1 RPL7 CAMTA1 CCDC159 ATP5F1C MTMR11 SRGN CHMP2A RPS2 SAP30 GNB5 SEL1L PSTPIP1 SASH3 ISG15 BIN2 PHPT1 IFI30 TWF2 MAFB BRI3 H3-3B CCT2 COX7B GZMA ZFP36 ARL8B XRN2 ORMDL3 EIF4A2 RAC2 VAPA RASSF4 MPHOSPH8 CRISPLD2 CAMK4 RHOB BIRC3 RASSF3 IFT57 LAPTM4A GRK6 FCAR CAT RHOA HELZ CD3G YPEL5 ETS1 CDK6 RETN SKAP2 TARS3 PLXNC1 FUS MYO1F PNISR OXNAD1 PDAP1 CCSER2 CNIH4 OPTN G0S2 SERPINB6 MPP1 ARID4B ICA1L CPEB4 TMT1A HOOK3 RPL30 CAPZA2 NICOL1 MT-ND4L RPS10 TLR5 DPYSL2 NDUFB5 ARSD PCSK7 OSBPL11 GLIPR1 CD6 CD14 SAMHD1 FNDC3B RPL11 IL2RB TET2 PRKACA CTSC ZAP70 MCTP1 ORAI3 LBH PRR4 SLC36A4 RPL18A SRP9 TUBB VMA21 STAT2 NMT2 HNRNPH2 CD2 H4C3 PRKCH CACNA2D4 CLEC7A RPL7A HMOX1 EPB41L3 TNFSF10 ABHD14A CYP1B1 KLF4 HEXB YWHAB ADAM15 ANXA1 RNF144B CDA CNIH1 WAS SHTN1 TBCC VSIR NDUFA5 MPO HLA-E QKI LDHB RNF141 STK17A BNIP2 P2RY8 RALB TRABD2A BEX2 HLA-DRA ETS2 MGST1 YIF1B CTSZ VMP1 MX2 ABI3 NAAA EMP3 MBOAT7 MT1X PHC2 RPL35A GPBP1 TESC CA1 JUND USP3 EEF1A1 RTN4 ZDHHC7 S100A12 ARID1A LAMP2 RPL6 GPATCH8 BCL2A1 RENBP HNRNPDL RBBP7 HNMT GNB4 ANXA2R PDCD6IP CCND3 TMEM14C VAMP2 COX6C HPSE SHISAL2A PLXND1 HDDC2 CTSA BST1 QSOX1 BLK KLF10 MTMR3 NME4 MBD2 WDR26 PPP1R9B AKR1A1 LY86 CD302 ASAH1 RPS6KA4 PHF1 PSMB3 PDLIM1 BIRC2 CDV3 OSCAR RFLNB RPS23 TLR4 SPON2 C19orf38 CDH23 LRRC25 AMFR ROMO1 TRIP12 ABLIM1 SYNE2 SIT1 IFNGR1 IL13RA1 ATP6AP2 NDUFB2 RBL2 KIF5B LGALS3 CD163 PIP4K2A MRPL52 COMT NCOA4 TCF4 LRP1 FKBP1A OFD1 MAT2A AK5 LIMD2 SH3BGRL PFN1 TNFRSF1A DYNC1I2 CD3E NDUFA11 BNIP3 UBC CCNL1 TMIGD2 PRRG4 GAS7 ITGAX FCMR NAPRT TLN1 CLTA POLE4 MAL ATP6AP1 MAP3K2 PTTG1 SERPINF1 B4GALT1 METTL9 NDUFB11 ATP2B1 GABARAPL2 PIAS1 TLE4 C9orf72 RPS8 CTNNA1 EIF3K MSN YWHAG RALGPS2 STK17B FGFBP2 RAB10 HSBP1 CBX4 FRMD4B JOSD2 BLOC1S1 CCDC88A DHRS4L2 ATP11A CCNG2 RNASET2 FOXP1 C12orf57 IFT20 KLF11 TCF7 ADPGK TMEM63A RASAL3 SERF2 LIMS1 RPL24 CMPK1 MPEG1 ZNF385A ITGB2 FBL CCR7 PLD3 TPT1 GNG5 VCAN MACROH2A1 SON RAB3D TMEM147 HLA-DQA1 NCF1 SPINK2 TRIM8 GOLPH3 PTPN12 GPATCH4 HSP90AB1 PITPNC1 MSRB2 SLC31A2 FCER2 FTH1 NFKBIZ PLEKHB2 LST1 KDM3B TNFRSF25 NCF4 TMEM258 SHOC2 VASP OGFRL1 C6orf62 DUSP6 IQSEC1 NUCKS1 PRNP FKBP11 TGFBR2 SPOCK2 NOSIP HIF1A IL10RB UBL5 LILRB2 SMCO4 CORO1C TUBA4A RGS18 CD7 BICD2 CLTB GLUL NDUFA2 ZFAND5 RPS20 JMJD1C THOC3 COPA CFAP36 RNH1 ATOX1 SNX30 RHOQ CD8A BATF3 KIAA0513 MS4A7 COQ2 SNX2 FAR1 NR4A2 EIF4E2 DNAJC19 CAP1 AURKAIP1 USP15 TMEM120A CAPN2 FAM50A PTPN18 MAP3K8 TALDO1 TSEN54 NEDD8 FERMT3 ACAP2 OAS1 LRRK2 ATP5MJ COX8A ATP6V0E2 LPCAT2 TSPYL2 MAPKAPK3 AP1B1 ADAM10 IRF7 CMIP C5AR1 NADK CEBPG LY6E ZNF22 DNAJB1 GPCPD1 ARID3A GNLY HIGD2A CSGALNACT2 SYNRG TRIOBP LYZ CD36 COX6A1 PCBP1 GPAT3 LPGAT1 TTC3 MAP4K4 LSM8 C1orf56 SULF2 TMEM50A UQCRH GPR171 VAMP3 EIF3A ITPRID2 EVL MNDA HNRNPD LMO4 ICAM2 RNF13 VPS35 AQP3 MTRFR GAPDH CHLSN RPS6KA1 PPM1F STMN3 SIRPG TM9SF3 BOLA3 ELOB RBP7 EIF3M TFEC CDKN1A CPPED1 SERP1 CAPNS1 PRF1 SCAND1 SGK3 FKBP2 NOP58 MGAT1 CPD ZMIZ1 RCN2 BEX3 RAN ADD3 TC2N HADHB NAMPT ZFHX3 COX11 ST13 NDUFS7 HBB TBC1D10C IL17RA HMGA1 UPP1 KYNU SRGAP2B PILRA POMP SLC43A2 ITM2A EP300 RPS24 SLC25A39 PFDN5 IL32 NDUFA13 MOSPD2 IRAK3 CD68 ANAPC15 CARD16 DOK3 AGTRAP ATP5MF KMT2C ENTPD1 RPL18 COLGALT1 HLA-DRB5 MCL1 CHPT1 MEGF9 KLRG1 ZRANB2 SNX18 ATP6V1A CIMAP1B LTA4H STMP1 CD300LF DUSP3 LRRN3 ARL4C BIN1 PPP4C DUSP2 CDC25B SECTM1 ESF1 TCIRG1 CYBA FAM107B NAIP IVNS1ABP FUOM TSPO COX5A CIRBP RGS2 CS SPCS3 HLA-F BCL11B GALK1 TNNT1 MRPL54 RNF135 RPS25 ALKBH7 EVI2A RPS15A LTBR PRPF38B INPPL1 RBX1 SPI1 AP2A1 CHP1 ATP5F1D EVI5 IQGAP1 SMAGP RASGEF1B LEPROTL1 PRDM1 EIF6 BANK1 PLBD1 MRPL23 CREB5 MRPS31 AHR SLC11A1 RAB8B PTPRE RBM38 TTC7A AHCYL1 PABPN1 ZNF106 ATP5ME LPAR6 BACH2 DDX21 METTL22 BCKDK LAT2 UBE2D2 GMFG MT-CO2 DENND6B S100A8 THEM4 FGL2 SAMD3 EDEM3 SKAP1 TMEM154 PEBP1 MRPL41 GRK3 PNPLA6 MT-CO3 ITGAM IL10RA GZMM LAMTOR2 ADAM17 LCP1 BMP2K FBLN5 AIF1 SLC16A3 HERPUD1 VPS28 ANP32E ATP5F1B PSEN1 MED13L APAF1 RBMX AGPAT3 GNB1 SGMS2 POLR2J3 ADCY7 TIPE2 CD55 DAPP1 ITM2B FCGR3A PRMT2 CSF3R ARHGAP27 RGS19 EMB TIMP1 MBNL1 PSIP1 ZFP36L2 TMBIM6 CD86 SSR2 ANAPC16 TZMP1 CHMP4B CALCOCO2 CCND2 HCST PET100 EMILIN2 LDLRAP1 TIMP2 ARHGAP15 RILP SLC15A3 DBI SUSD3 CD300LB PLXNB2 SLC6A6 TMC8 COPE TBL1X MOB1A CLEC4D RAB1B ZEB2 GNAQ PA2G4 CCDC107 TAF10 IER5 ANAPC11 ASGR2 EIF3D CLEC10A MYO9B TRPS1 CHMP7 TESPA1 BLVRA NRIP1 MIB2 SLC66A3 ERV3-1 RPS21 QPCT ADAMTSL4 NUCLEOLIN RNASE6 TXN ADI1 SH3BP2 SLC38A2 TIMM13 HLA-DPA1 TPPP3 MEF2C NUMB ADGRE2 IL16 SLC25A5 LGALS2 CNPY3 CMC1 PRR13 RPL19 ATF4 FOS CEBPB CCDC69 PTPRJ ZSWIM6 GZMH ATP5IF1 AGTPBP1 BID SRSF7 BST2 ADAP2 FGD4 ACTR2 RPS5 VPS13C UBA1 RAB1A LACTB TAX1BP1 SORL1 RPS15 PLEKHO1 APP TET3 OAF LAPTM5 SEC11A LILRB1 PRAM1 LENG8 TYK2 SAT2 NPTN TBXAS1 UBXN11 RAE1 FKBP15 FBXL5 PPM1K RPL12 NOTCH2 CAMKK2 VCL NDUFB7 SARAF LTB RPS4X ZFYVE16 REEP5 RBM3 PTBP3 TMEM91 PLD4 KCNE3 SCPEP1 AHSP PPP2CB IRF8 GNAS SERINC1 ERP29 ALDH3B1 RCOR1 RPL15 NFAM1 MT-ND3 LYL1 PIM2 TNRC6C HSPA8 PGK1 SEC61G VPS29 IMMP1L METRNL RNF130 ZNF467 TRIB2 RGCC BTG1 CIAO2A CWF19L2 PER1 MIS18BP1 SH3GLB1 ZNF524 RCBTB2 DOCK8 CEBPA S100B ARHGEF1 SERPINA1 PLSCR1 CD27 POLR3GL ROGDI NCKAP1L PARL RPS14 LRBA CPM DICER1 PPP1CB CD96 CXCR4 SFT2D1 FOSL2 TMEM205 P2RX5 IMPDH1 KLF6 ACTN4 ARID5B GSTP1 TNFAIP8 DNAJC9 MVP RPA2 TPD52 SCML4 EFHD2 POU2F2 STAC3 HBA2 MYH9 CCR1 CHCHD10 HCK FAM120A IRS2 TRAF5 RNASE2 ADIPOR1 HK2 PRDX2 SH2D2A UNC119 ARF3 N4BP2L2 PTAFR FTL FCER1A ATP1B3 COA3 BCL2 ARHGAP4 HMGN1 LYAR TNFSF13B SMARCD3 THEMIS2 MZT2B RPS27A SP1 WDFY2 MS4A6A CD47 CLEC4E PLPP5 PPP3R1 DUSP1 CYBB GCA IFNGR2 CD63 RPL38 NDUFS6 MGST2 SNRPN RPL36 HSP90AA1 HEBP1 UBR4 SOAT1 CHD3 NDFIP1 ARHGAP26 CD58 CFAP97 SLC2A3 KDM7A PELI2 KDM1B SLC12A6 TM6SF1 SPNS1 SLC71A2 TMED10 NMRK1 MSL1 TAF1D FOSB LYRM7 BLOC1S4 APOBR PDP1 ACTB ANKRD12 NINJ1 GAPT LILRB3 SLIRP EEF1B2 FCGR2A DDX18 ACAP1 CFD LGALS1 RASGRP2 RHOG SPINT2 PPP1R15A AAK1 SEPTIN1 ZDHHC1 CATSPER1 VIM TTYH3 LSP1 ENY2 CTNNB1 HCLS1 CLTC HNRNPA0 DYNLL1 TREM1 RAB27A C1QBP CACNA2D3 RPL36AL PRKCD LCK CARS2 PRMT1 CYB5R4 PTPN7 ACSL4 HIPK3 C11orf58 TNFRSF13C PLA2G7 IL2RG SNF8 CAMK1 SUMO3 TPI1 DYNLT1 TGFB1 ERG28 PLAUR RPS19 PRDX3 FMNL1 RPLP2 ERCC1 PDCD4 RPS27 TK2 DENND2D GRAP2 STAT6 C3AR1 NUCB2 MYD88 DDT TMEM170B CD79B CTBS APLP2 FAAP20 SF1 PGLS ARL6IP4 MILR1 NUP214 MAP3K3 THBS1 PSMG2 ATG3 KLRB1 RPL9 UQCR10 COX4I1 SUSD6 TYMS ICAM3 SYK AGPAT2 NPLOC4 MED10 TAOK1 SUMO2 WDR54 TIMM8B MEAF6 GLRX AGFG1 OGFR HOPX ABHD2 OLIG1 SH3BGRL3 ID2 CMTM3 ARAP1 SAMSN1 NIPAL3 PDXK PCBP2 TYROBP MSRB1 RASSF2 NSD3 S100A10 YWHAQ ATP5MC2 FOLR3 DOK2 TLR2 PLCB2 CD44 STRBP ATP6V1B2 PREX1 CCDC50 SH2D1A NOL7 PPTC7 BEST1 BLVRB MMP24OS LIPA SLC8A1 ASGR1 HLA-DMA GDI2 ADA2 CHN2 DPEP2 ATP5F1E YBX3 RORA SCARB2 SFXN1 EEF2 RHOH TLE5 RAC1 TMEM33 FCGR1A PELI1 KLRF1 CYFIP1 CCR2 CEBPD RNF181 H2AJ HSPB1 ATM TTC14 PTP4A2 FLOT1 ANPEP MOB1B CNOT7 SPG21 GRN RPS17 ARRB2 TSTD1 ETV6 SFT2D2 MT-CO1 TMEM156 CSTA GNS IRF1 CRTAP KMT2E CYBRD1 EHBP1L1 CD4 TBC1D9 DPYD IGF2R PTPN4 NIPSNAP3A ARPC1B CALM1 JDP2 HACD4 TUT4 COX17 P2RY13 ABHD5 BUB3 ALDH2 RACK1 CHST15 RPS12 NKG7 GM2A BACH1 TM9SF2 CXCL16 RBM47 RAB7A TMEM123 CYFIP2 PRMT2IP TCL1A AGO1 RPS29 ASF1A HSD17B11 GYG1 CRIP1 PLAAT4 HHEX PRKCB CDC42EP3 APBA2 RPS18 RTN3 RNPEP SLCO3A1 XRRA1 RPL17 CCPG1 SCGB3A1 ACAA1 PLEC MAPK1 CELF2 GRK2 TMEM160 UBXN2B OSTF1 BOD1L1 INSR SBF2 MPST HAX1 WASHC4 CD24 ATP6V0B BAZ2B KCNK6 RPL14 FPR2 PTTG1IP RPL32 SCO2 RPL13 NACC2 HLA-DRB1 SNRPD2 C9orf78 EPN1 ATG16L2 PLIN3 BAX DUSP23 CTSD BTN3A2 PADI2 SLC7A7 SLC24A4 FHIT CPVL HBD CALHM6 OCIAD2 CCL5 TKT SATB1 CKAP4 CD247 HEBP2 FIBP SQOR TRMT13 CDC42 RARA SPOPL DDX3X ACER3 SHFL HBM VAMP5 JPT1 IFITM1 PPP3CC GASK1B RAP2B RAB34 DEF8 SOD2 NCSTN NQO2 FYB1 SELENOM MEFV NAA38 WDR83OS HDAC1 HK3 GTF3A S1PR4 HLA-DQB1 RRBP1 ALDOA YWHAH UNC93B1 PRKAG2 NPL APOBEC3A ALDH1A1 LASP1 UBE2D1 RUNX3 ISCU CKS1B SF3B5 ARPC3 SUPT3H ASCL2 NLRP3 TXNDC17 PEA15 TPP1 HMOX2 FPR1 CTSW CD79A PPP1R2 TIAM1 FLNA NDUFB10 PRKAR1A CLEC4A UBB TSC22D3 TMEM176B ZCCHC7 ZYX RPN1 GPX4 HIPK1 SORT1 NCOR2 FLII ALOX5 CA2 PKN2 PAK2 ACTG1 PTEN CTDNEP1 NPC2 CSF2RB PYHIN1 OSTC TNKS2 PECAM1 STAB1 RPL4 SEC62 SIRPB1 RPS16 DCK TLR8 RPS3 MFSD1 ATP2A2 G6PD DENND10 SH3KBP1 LAMTOR1 JCHAIN CST3 RPS6 PID1 F13A1 LAP3 NDUFA3 EIF3E CD320 SYNE1 MAP3K11 HLA-DMB KLF7 NBEAL2 OS9 PNN DOCK2 ODF2L GALNT1 ADISSP H3-3A HSPE1 CD300E MYC VPREB3 PDE7A RCAN3 DNAJC8 SNAP23 ARPC2 PSME2 ZBED11 CAPG SSH2 JUN TMBIM4 TUBA1B NSG1 STX12 DDX17 A1BG CASP1 SMS DNAJC5 PDE3B POLR2L RPSA DRAM2 IL1RN CALM2 IRAK1 SUN2 CD22 NUDT3 HM13 EIF5B CAST ARHGEF6 NPM1 BTF3L4 S100A4 KRT10 SRSF9 NRGN SLC25A6 SEPTIN6 OAZ2 GNAI3 HLA-DPB1 MIF AKTIP LTAP1 HBA1 LMO2 MXD1 CD40LG CDC42SE2 LUC7L3 MLLT3 RPL37A CDC50A FLOT2 NCF2 RAB31 SETX ARGLU1 IGSF6 PTPN6 YWHAE MYADM ASAP1 IL18 MARCHF2 ZBTB35 ANKRD13D RBPJ S100A6 SOD1 PLXDC2 KIAA0930 UQCR11 RABGAP1L ERGIC2 ANO6 ANXA5 LAT EEIG1 ISG20 GNAI2 TMED5 NAE1 HSPA1A BCAS4 MCEMP1 SLC25A3 SELPLG KLRD1 MAP3K1 RAB32 RPS28 RASA3 DNAJC15 DAZAP2 UBE2R2 EIF4G2 MYL6 TGFBI VNN2 NIN SELL PBXIP1 CHST12 TPM3 MAPK14 SP3 RTN1 LY9 OTULINL COMMD9 GRAMD1A PCNP IFI27L2 SKP1 DSE CLIC3 LYPLA1 NOP10 MZT2A COTL1 ATP5PB IGLL1 PLP2 STXBP2 CMTM7 LILRB4 ATP6V0D1 RASGRP4 TRMT1 CYP27A1 RANBP1 DCP2 ZNF516 CFL1 CYRIB ARHGAP25 GAA CMTM6 BNIP3L ARPC5 FEZ2 RPL13A EVI2B JAML SEMA4A SRA1 NAGA PSAP CUX1 LAMP1 ZNF276 BRK1 CLIC1 LFNG SNX3 TMC6 MT-ND4 ZFP36L1 CD93 RASGRP1 TCEA1 CHCHD5 PYGL FKBP8 STX11 EID1 CLEC2D CYRIA IFITM3 PRDX5 ARPC5L SSB RAB21 SETD7 CD8B CACYBP TAF7 RPL27 EREG EIF4EBP2 ACSL1 TAGLN2 CSF1R ST3GAL6 RNF126 PPDPF CKLF MANBA RIN2 ATP5MK STAT1 DDX6 TNRC6B FGD2 FCN1 PPT1 TENT5A PIM1 TMEM176A PIK3AP1 C1orf162 RETREG1 TMSB4X TMEM167A SEPTIN7 SRSF8 RILPL2 SCIMP PGD CD300A TTC19 SNX27 CTDSP2 NFE2 RPL23A NUDT16 LRRFIP1 SLC15A4 RNF149 MT2A PAK1 DMXL2 TFDP2 ST3GAL1 FGR STARD7 MRPL33 SMAP2 GNB2 HAPSTR1 CD46 SEC14L1 HINT1 NUFIP2 ATP6V1F TRAT1 RPS7 CTSH PYCARD SSR3 MYCL ADGRE5 RPL22 SIGLEC14 RPL35 BTK HIPK2 IQGAP2 STK24 DENND3 GATA3 GABARAP PADI4 DOCK5 RXRA STMN1 LEF1 CCDC66 PRELID1 RAB5IF NDRG1 WARS1 REXO2 PICALM LAMTOR4 MOB3A CCNG1 GRINA TMSB10 NLRP12 LILRA5 PCLAF ANXA2 LY96 HMGB1 SBDS GPX1 LSM6 ARHGEF40 DNMT1 GSTO1 CD69 UQCRQ SMPDL3A GRB2 KLF13 LYN MT-ND1 PPP1R14B RIOK3 FAM110A GNA15 STK4 SYTL1 CSNK2B SLC25A24 CD74 HNRNPA1 FRAT2 EPHX2 SLFN5 TXNIP GPBAR1 CAPZA1 ANP32A CLMN CSK TGOLN2 SVIP PSMA7 RHOF CERT1 BCL6 SH3YL1 SERPINB8 OAZ1 EML4 FLT3LG RPL34 AQP9 LILRA1 ARRB1 NDUFC2 DDX24 ZNF207 MYL12A UBE2E2 ATF7IP2 KIF22 CREBBP TNFAIP2 RPL10 BBX DENND5A BASP1 RPL29 IL7R PRKACB IKZF3 RPL21 RPL31 MTPN ATP5MG SUPT4H1 CD33 POLR2C KIF2A EIF4EBP1 AGO4 SF3B1 ZNHIT1 CTSB DUT ATP6V0E1 PRCP CCDC88B JAK2 FCER1G S100A11 SPTLC2 STX10 AHNAK S100A9 ITK POLR1D CSTB MIDN PPM1M PARP1 ZBTB20 MFNG MS4A1 SH2B3 RPL5 CEACAM4 KIF13A PTRHD1 TNNI2 ENO1 AP2S1 TRIM38 AKIRIN2 FES CTNNBIP1 TYMP PSMA4 NDUFB1 MARCHF1 STX7 CLEC12A CCT3 CSF2RA NCR3 CCNY ITGB7 RPL3 MICOS10 PTK2B MGAT4A GSN SRSF5 GPR183 COX5B AP1S2 PKM AMPD2

Column: 12859_2022_4817_MOESM4_ESM.xlsx-Wilcox_nk-Unnamed_0; 12859_2022_4817_MOESM4_ESM.xlsx-Ttest_nk-Unnamed_0; 12859_2022_4817_MOESM4_ESM.xlsx-MAST_nk-Unnamed_0; 12859_2022_4817_MOESM4_ESM.xlsx-LR_nk-Unnamed_0; 12859_2022_4817_MOESM4_ESM.xlsx-ROC_nk-Unnamed_0
Caption: each cell type and data set are provided in Additional files 1, 2, 3, **4**  Additional file 4: Results of markers detection for HCA-BM dataset with sc2marker and other competing methods
Genes (1399): BTN3A1 SHISA5 STK17B UCP2 ANXA2 OGA KLF2 MNAT1 CD38 UBA52 PECAM1 UXT GAPDH SUMO1 NCBP2AS2 HSP90AB1 PGK1 TNFRSF14 EIF1 CD47 CD1D FAM219B JCHAIN DNAJC8 RMDN3 NCR3 C1orf21 PPP2R5E RNPEPL1 IL16 TMSB4X BASP1 YPEL3 NCK1 GADD45B SIRT7 NAP1L1 CMC1 MYC DNAJC1 DEDD2 PYHIN1 SERF2 MYO1F RPS27A PDIA3 BRWD1 CCL3 CD6 ALDOA ESD CLIC3 SERTAD1 HLA-C CTDSP1 C1orf174 ZBP1 PTGDS PPP4C CD2BP2 WDR45 BAG1 BAZ2B RBL2 LIMD2 JMJD1C C11orf21 LGALS1 CYTH1 ZNF655 IRAK3 HLA-E SPIB COPZ1 HCST B2M MIF4GD MYLIP FAU PPP1R18 ADCY7 CTSW INPP4A RPS27 RPL19 ABCB1 TMEM179B SERPINB6 BHLHE40 PRMT2 CD52 BANF1 MIB2 SSBP4 FLOT1 GZMM CLEC12A PARP8 NCALD HDDC2 XBP1 CD300E AOAH SLC44A2 TPI1 LTB QPCT MARCHF1 CPVL RALBP1 LPCAT1 GK5 FBXO6 MAF1 ITGB1BP1 JADE1 SPI1 RPS14 ARL4C SAMHD1 GUK1 RPS20 UBN1 ANXA1 BMAL1 SORL1 KLHDC4 FCGRT MEA1 TFDP2 BCL9L RAB31 FTH1 HNRNPA0 PTPRA TREM1 TXK DERL1 PABPC4 POLR2G FCGR2A ZFAND2A IL6ST ARPC2 RPS2 ZAP70 EIF2S3 RPS24 ETS1 PSTPIP1 EEF1A1 LAT2 HAVCR2 SELENOT PRKAG1 COMMD7 TNFSF13B YWHAQ RPL13 HELZ LRRC25 CYBA GADD45A CD40LG INPP5D FCGR3A ANTKMT PSME2 SERP1 ADH5 RPSA MS4A1 CCL5 VMP1 SKP1 TMEM109 ITM2C TRAPPC6A KANSL1 RASAL3 SLAMF7 PPP2R5A MLLT6 MPEG1 MED10 FCN1 OSTF1 JAK1 LST1 VPS37B DIP2A CEP126 CD96 SHFL CHCHD2 LRP10 SLFN5 EHD1 SERPINB9 RPL37A CDIPT CCNI GPX4 CTBP1 CCDC69 ABCA2 IL18R1 RPL36A RRBP1 FOS VIM GNG2 PIK3R1 POLR3GL KLRD1 EVI2B ISG15 METRNL CD4 NPM1 TMED2 RPS19BP1 SLFN13 RPL24 NAMPT PRKX HLA-DMB RIPOR2 PKM RPL38 MATK ANXA5 POLE4 LMO2 DDIT4 RAMP1 BIRC3 CYC1 OSBPL5 PPIE MYBL1 KDELR2 SLC15A4 TRAT1 SYNRG MSN SYAP1 CD81 MEF2C CD22 SH3GLB1 C12orf75 RPL22 MYDGF PPT1 LY86 CTSB APOL2 CORO1C TXN RHOF RGCC RAB11B MS4A7 UCHL5 TKT IFI30 LPIN1 UBE2L3 CRTAP ANXA11 RETN UQCRB CTSS ST3GAL4 EIF3E SLC25A6 ARHGAP30 YWHAZ CD36 CD3E NDFIP1 LMAN2 TTC38 NCF1 MCRIP1 TRAF3IP3 MAPK1 CCM2 IL17RA ANP32B VPS16 MAP3K8 PSENEN HLA-DPA1 UGP2 HBD S100A9 NAALADL1 RCAN3 YPEL1 PRKCH UPP1 CAPN12 IER3IP1 VAMP2 RPL23 RPLP2 GYPC SYTL3 CDC42 MT2A STK4 MS4A6A CSF3R FPR1 TMEM123 FGD2 RPL28 DUSP2 CERS4 HMGN3 SAP18 MVD CCDC167 CCDC107 ACAP1 TMC6 CD302 ADAM8 ZNF276 CMTM7 ARL5A TBCB SH2D2A CDC37 IDH2 ERLEC1 ISCA1 DAPK3 SUN2 CCSER2 RBM38 GALC IL7R GSN TCF7 CD27 LBH COPS9 MAP1LC3B ADA2 COX7C NHERF1 RPL35A STUB1 FCER1G RPL10 REL TLN1 STXBP2 PXN TERF2IP ARHGEF1 ATF6B SPAG7 RNF213 HCK ASCL2 PSMB9 APOL6 TPM3 ABHD17A HINT2 IL18RAP RSL1D1 ARID5A CALCOCO1 ASAH1 VPS35 PLAUR IFITM2 RSRC2 THEMIS2 EIF3M IQGAP2 HLA-DRB5 ENSA AAK1 CBR4 NFKBIA FGL2 NFKBIB APOBEC3C IDI1 RNF115 TPT1 PPP1R12A PILRB CBX6 PPM1G FLNA WIPF1 NKTR PUF60 RGS2 GOLGA7 KLF4 HLA-A EOMES PYCARD HECTD1 MFSD1 LCK SERINC5 AIF1 CEMIP2 C1orf162 TRMT1 HLA-B RPL29 KLRG1 DHRS3 RPL31 RPS16 FAM43A UPF3A NFAT5 RBP7 PSMA1 UBB ITGAL C1orf56 LILRA2 LSM2 RPS19 IDS CTSZ UBE2E3 SMIM7 PLAC8 GNLY CHMP7 CIMAP1B RPL5 ALDH2 UTRN LILRB2 GLIPR2 IL10RA RAB4B MNDA SPON1 RTN3 GRN GATA3 CTSH GLTP EEF1B2 JUNB NCR1 SMIM12 IL2RB CEBPD SH2D1A CYB5B TNFAIP2 PSMB8 CD14 MPG EIF4A1 ATP2B4 GNG7 P2RX5 CFLAR CTBP2 C5AR1 UBE2F SIGIRR ADGRG1 FGR TRAPPC2 WDR83OS HLA-DMA RIC3 ZFP36 POU2F2 IL6R SYTL2 ATG2A RANGRF CCL4L2 PSME1 B3GNT7 ARHGDIA TLR2 BCL11A RBM8A RPL35 ANAPC11 CD37 SDF2L1 PSMB6 STK10 CAST PPP1CA EIF3H RPS17 NUP214 CTNNBIP1 MAPRE2 TNFRSF18 PRKACB CLEC2B IFI35 TMA7 DOK2 SAT1 RPS8 ATP5MC2 LDHB CHMP4A ERP29 SIGLEC7 SRP9 RUNX3 POLR2F RPS18 ZC3H18 F2R DPYSL2 DGUOK SEPTIN7 TOB1 S100A8 PSD4 BST2 ACP1 RNF7 PLEKHA1 INPP5K RPS25 RNASE2 RNASET2 TMEM9B PTPN2 CCND3 STK38 ATP5PO DDHD1 EFHD2 CCDC28B FBXW5 DCXR LCP2 FCRL3 PRSS23 HBM N4BP2L2 RNF126 CNOT6L IL32 IRF1 EIF3L RNPS1 CX3CR1 NCOA7 TRABD SLC20A1 TLE4 PRDX1 DENND10 ZBTB16 UNC13D RGS10 HSH2D ILKAP POLR2B CRELD2 COX20 TMEM154 GRINA OGFRL1 ST6GALNAC6 PLAAT4 TRIR BIN2 SH3BGRL3 CD79A TSPAN13 SERPINA1 OPTN ENTPD1 BUD31 RPL13A NKG7 DCAF11 XCL2 TLE1 TADA3 ZNHIT1 DGKZ DRAP1 CD93 SH3BP5 BRD2 NPC2 TLE5 CD79B ARL6IP1 STMN3 CLK1 SIPA1 PITPNC1 HHEX CD160 S100A6 ACSS1 PPP3CA RORA RASA3 CTSD MEAF6 HLA-DQB1 CORO1A DMXL2 IFNGR2 G6PD NBEAL1 DDX5 FOSB B4GALT1 RPL36 NCOR1 H3-3B CDC42SE1 BRD10 CD68 SAMD3 CCR7 APMAP UBE2I UTS2 RPL18 LY96 KLRB1 MRPS6 GALNT11 IVNS1ABP RAB5C BTK TRABD2A MANF LYL1 LGALS3 STX8 ARGLU1 GFOD1 FGFBP2 CREM APH1A CYCS P4HB TOX ARSG SLA MAST3 PLEK BZW1 PARK7 PRAM1 NDUFB2 DENND2D RPLP0 CCZ1 MZB1 LGALS2 HLA-F TSTD1 ERN1 BRK1 MPO HSPD1 HLA-DRB1 RPL14 POLR2K RPL8 LASP1 MCUB RNF166 GSAP STK17A SIT1 LILRA5 CISD3 HLA-DRA TMEM243 RPL26 SYNGR1 EPC1 CLIC1 RASSF1 XCL1 RBM39 NCOR2 NCF2 IRF2BP2 RNASE6 RASSF5 CARHSP1 RPS13 TMIGD2 DAPP1 PPIA SBK1 PLEKHF1 LRRC75A CD300A RABIF HLA-DQA1 TERF1 RPS11 ARAP2 SLC75A1 SLCO3A1 TMEM134 CD247 PIN4 TCL1A DDX6 PRDM1 AGPAT4 SOD2 BST1 HLA-DPB1 SKAP1 TBCC MT1X TENT5A LYAR CDK11A MPHOSPH8 CSF2RA RAB37 GCA ADD1 CHCHD10 SYNE2 RPS6KB2 MARCKSL1 TBX21 LMO4 MOB2 MAF GZMA ZBTB44 MAP2K2 MMP23B CHST2 NT5C FAM3C HVCN1 S1PR5 PDGFD NFATC2 KLF10 SPN ATP5IF1 CARD16 LTA4H RPL39 NDUFB5 HSPB1 TGFB1 MACF1 NDUFB7 LAT PTPN7 STAT4 NOP53 TOMM7 COTL1 RPL4 BAX TMEM230 RPL18A RIN3 SDF4 KLRC1 TSLIG1 CDKN2D KMT2E TMX4 ITGA4 GNPTAB CNIH1 CBLB PABPC1 KCTD12 ABI3 HOPX IGFBP7 MYL12B VCAN MGST1 SYTL1 BANK1 PLAAT3 RPL37 DDA1 ARMH1 AKNA SYNE1 PITHD1 RALGDS FASLG DSTN PRF1 RSBN1L USP28 RAB8A CCDC88A COA8 LCP1 IFITM3 CREG1 STX5 CDC42SE2 TTC19 RPL12 ZFAND6 HBA2 HBA1 MAP3K1 TSEN54 IGSF6 AMZ2 CNPY2 TPST2 GABARAPL1 SYF2 BATF TMEM14C LAIR1 RPS3A GMCL1 PFDN5 IFI16 ATP8A1 RPL27 UBC IGLL1 ISG20 RPL7A RICTOR NUTF2 TCF25 RAB32 ODF2L LPP SH2D1B MED4 NDUFA6 RNF167 CASP4 NEDD8 MECP2 MAL RCN2 PSAP GNAQ TMED9 CFP CDK2AP2 SEC62 RAP1B IKZF3 S100A11 ATP6V1B2 RASGRP1 PTGER2 ICAM2 LRP1 PRDX2 ATM CD320 FIBP AKAP13 RPS15 ABHD15 FAM228B ARHGDIB CHST12 YBX3 RAP1GAP2 PAXX CDIP1 VPREB3 ZFAND5 TALDO1 STMN1 NEIL1 PIP4K2A TSC22D4 GBP5 SRSF11 GTF3C1 PTAFR CIB1 RAD9A CST3 MESD ARID4B ANKRD11 HERPUD2 ACTN1 RPS21 VSIR CD86 SAR1A PLP2 RAB29 PRR5 ITGB2 TES RGS18 SRGN CYTH4 ADISSP S100B NDUFA12 CHD9 FMNL1 PTPRC TIMP1 RNF125 SUMF2 LEF1 CATSPER1 TIMP2 CYBB PRR5L ARK2C NFKBIZ DCTN3 RPS6KA1 BTN3A2 CALHM6 ATG12 CYP1B1 PHACTR1 RHBDF2 TGFBI RPS15A FTL PPA1 H4C3 TMEM160 ZBTB7A PDAP1 NOSIP CSF1R ITGB1 GBP2 TMUB1 PSMD4 EVI2A S100A10 RASSF2 BCL2A1 POLR2L PLD4 RPS29 GPAA1 GDI2 SLC7A7 RABAC1 SRP14 BRI3 FYTTD1 APOBEC3G CARD11 PSMA4 MYO1G PILRA CD3G CAMK4 RGS3 RPS4X APP RPL27A HNMT GTF3A TRAPPC1 GLCCI1 A1BG DYNLRB1 DHRS1 IFITM1 LSM1 NME4 MACROH2A1 TXNL4A CIRBP PPP1R7 RPS10 CDA RPL21 RAB5IF EEF2 NRGN ACAA2 LYZ CFL1 SF3B2 CD84 CHPT1 PRDX3 GPR183 C19orf25 ADRB2 TMEM50A MIEN1 CD53 CD99 CCDC12 SMKR1 NFATC3 H2AZ2 SYNGR2 PSMB1 PCLAF PLPP5 ICAM3 POMP ARF6 COX4I1 PTGDR CD164 JUND NARF CYRIB RPS5 CFD RFTN1 SLFN12L BRD7 LRRK2 CAT GBP4 NDUFS8 TNFRSF13C CD8B CLEC7A SRP19 RPL36AL KLHDC3 GZMB S100A12 SASH3 RPA2 CA1 PPIB SPINT2 JTB NMUR1 BSG FKBP11 IFNAR2 DTNBP1 ALOX5AP EMC6 ARHGAP9 CXXC5 ARIH2 SAP30BP RFLNB BIN1 NME3 TMEM120B MT-CO1 RPLP1 TAPBP ID2 LLGL2 PCSK7 RNF130 MT-ND3 PGD IL12RB1 UAP1 SETD3 UNC119 SLC11A1 NCF4 TCEAL8 CD74 RHOC CD63 SELENOM EIF3G RWDD1 SNRPC RILPL2 RAB3D SRSF9 GPR65 MARCKS LY6E RPS6 ANXA6 SARAF CCDC88C BEX3 RPL30 SUSD3 TAOK3 DAXX NICOL1 TAP1 FHIT ARID2 SELENOK DBI RPL7 VPS4B HIPK2 RPL9 CYFIP2 SNX2 VPS26B ABTB1 VASP PAIP2 CORO1B CNN2 GIMAP6 RBM47 NIBAN3 CCT8 AREG CALR KLRF1 RPS28 LAIR2 ZEB2 LSP1 THRAP3 AHSP MBP DHRS7 CLEC4A SDF2 TYROBP CEP78 IL2RG APLP2 PRPF38A IRS2 TSPAN32 SCLT1 KYNU SPCS2 PLEKHG3 CYB561D2 KAT6B MT-ND5 TXNIP SCP2 CD3D YIPF4 OAZ1 TUBA1B SLC40A1 EBP LILRB3 CLDND1 C16orf54 HINT1 RPL32 IK MOAP1 PRPF38B NUCB1 LNPEP DAB2 MAD2L2 ADAR RPL11 SOCS3 CALM1 PLBD1 ARF1 EIF4EBP1 BNIP3L TMEM71 RAB6A SRPK2 ALOX5 FHL3 NPRL2 YWHAE RPL10A ECH1 PFN1 VAV3 ARHGAP25 VPS26A CAP1 YAF2 UBE2Q2 MT-ND2 MCL1 CPNE1 IRF8 SOX4 RALY IRF3 BTF3 SCGB3A1 ZNF428 CD44 TYMP MIDN EVL STOM TSPO RPL34 TGFBR3 CKAP4 SPSB3 CSTA SACM1L GAPT MRPL10 CAPG LAPTM5 DNAJB6 JAML SRRM1 PREX1 SSNA1 RSRP1 COPE HENMT1 MCTP2 CCDC85B CD226 GPATCH8 GPX1 UQCR10 ACTN4 FYN CPQ MAP7D1 TSSC4 EIF3J S100A4 STARD3NL AKAP17A ALKBH7 PTPN22 GABPB1 HMOX2 AP2M1 IGF2R MAP2K7 FIS1 TMEM59 AUP1 ITGB7 DTHD1 GZMK EAPP DNPH1 UBE2L6 PTPN18 SAMD9 SPON2 ZCCHC17 PPP2R5C BBLN TINF2 TC2N CCL3L3 PAG1 PNKP RNF187 IER2 ARPC4 GNGT2 MRPL14 CCNDBP1 SELPLG FCRL6 CTSC STK26 APBA2 CHST11 TBC1D10C B3GAT3 SELENOW SIRT2 RPS23 TMEM181 CD7 MPST TOMM20 GZMH RTF2 MYL12A RPS12 AKR1C3 CD69 PSMD8 CD244 FAM107B MYADM SULF2 PRDX5 CSNK1D CASP8 DNTTIP2 BLVRB LITAF SLTM SDCBP DEF6 ZNF600 ZNF800 PAM CPPED1 AQP3 IRF9 RBCK1 RAC2 PTPN4 RSF1 ADGRE5 OTUB1 RRAS2 ARHGEF3 SLC25A37 CLEC4E HMGA1 WASF2 SLA2 MT-ND1 UBXN11 COX6A1 TMC8 CIAO2B AUTS2 CCL4 BLK DIAPH1 GET3 CELF2 ZNF32 RHOBTB3 CST7 S1PR4 ARHGAP24 TCF4 ARPC5L PIN1 PRRC2C NACA RPS9 TNIP1 TTC14 AP1S2 ZDHHC12 SCPEP1 FDPS KRT10 MYL6 CAPZB RHOH GIMAP4 C19orf38 ASGR1 UFC1 PTPN12 FAM32A CD82 RAB27A SEC11C RACK1 SEC61B FKBP1A NCAM1 HBB MAFB GIMAP7 MAT2B POFUT4 GCHFR SYPL1
